Paper: PMC3606334
Gene lists read by software from the paper's tables and supplementary files (Rummagene). Names were converted to human gene symbols, whatever the organism studied; row order is not kept.

Column: 1756-3305-6-45.pdf-4-Codon_1; 1756-3305-6-45.nxml--Codon_1
Caption: Excluding the termination codons, a total of 3,**4**  Codon usage of Spirocerca lupi mitochondrial protein-coding genesATAATGACTACCACAACGAATAACAAAAAGAGTAGCAGAAGGGTTGTCGTAGTGGCTGCCGCAGCGGATGACGAAGAGGGTGGCGGAGGGATTATC
Genes (16): GCA, ATM, GLYAT, GCG, GGT1, MPG, GAA, GLS, SERPINA1, AGT, GUCY2C, DOCK11, QPCT, ITGA2B, AGA, GGCT
